Gene lists read by software from the paper's tables and supplementary files (Rummagene). Names were converted to human gene symbols, whatever the organism studied; row order is not kept.

Genes (10): ACE ALB CASP3 CCL5 IGF1 MMP2 MMP9 NOS3 PPARG SRC
Column: 41598_2025_Article_97950.nxml-Table_2-Target_gene

Genes (6): CASP3 IGF1 MMP2 NOS3 PPARG SRC
Column: 41598_2025_Article_97950.nxml-Table_3-Target

Paper: PMC12216830
